Paper: PMC8415373 (part 1 of 5)
Source: Rummagene, which extracts columns of genes from supplementary tables. Genes are given as human symbols even where the study used another organism, and not in the table's order.

Column: supp_gr.275677.121_Supplemental_Table_S5.xlsx-HG00137-Gene
Caption: Supplemental Material
Genes (58): ABCB7, ACOT9, AIFM1, AKAP17A, ASMTL, BRCC3, BTK, C1GALT1C1, CD99L2, CFP, CLIC2, CXorf38, DNASE1L1, EIF2S3, ELF4, FMR1, GTPBP6, HAUS7, HTATSF1, IDS, LAMP2, MAGED1, MED14, MSL3, MTMR1, NSDHL, NXT2, P2RY8, PIR, PLCXD1, PUDP, RBM10, RBM3, RBMX, SASH3, SEPTIN6, SLC25A43, SLC25A6, SLC9A6, SNX12, STS, TASL, TBC1D25, TIMM8A, TIMP1, TLR7, TRAPPC2, TRMT2B, TXLNG, UBA1, UPRT, VBP1, WWC3, XIAP, ZBED1, ZBTB33, ZFX, ZNF275

Column: supp_gr.275677.121_Supplemental_Table_S5.xlsx-HG00154-Gene
Caption: Supplemental Material
Genes (52): ABCB7, ACOT9, AIFM1, APEX2, ARMCX2, ARMCX5, ATP6AP2, BRCC3, BTK, CD99L2, CLIC2, CYSLTR1, EIF2S3, ELF4, ERCC6L, FAM199X, GK, HTATSF1, HUWE1, ITM2A, KIF4A, LAMP2, MAGED2, MAP7D3, MED12, MED14, MSL3, P2RY10, PDK3, PGK1, PIR, PRKX, PRPS2, PUDP, RBM3, RP2, SEPTIN6, SLC9A7, STK26, TAF9B, TBC1D8B, TBL1X, TCEAL4, TFE3, TIMM17B, TRAPPC2, TRMT2B, TSPYL2, ZBED1, ZDHHC9, ZFX, ZNF275

Column: supp_gr.275677.121_Supplemental_Table_S5.xlsx-HG00174-Gene
Caption: Supplemental Material
Genes (34): ABCB7, AIFM1, AKAP17A, APEX2, APOO, ARHGAP4, CYSLTR1, DHRSX, EIF1AX, ELF4, HAUS7, HMGB3, ITM2A, KDM6A, LAS1L, MAGED2, MAGEH1, NXT2, P2RY10, PIR, PUDP, SLC25A43, SLC25A5, TAF9B, TCEAL2, TCEAL4, TIMP1, TMSB4X, TRAPPC2, XIAP, ZBED1, ZBTB33, ZFX, ZMYM3

Column: supp_gr.275677.121_Supplemental_Table_S5.xlsx-HG00177-Gene
Caption: Supplemental Material
Genes (58): ABCB7, ACOT9, AIFM1, AKAP17A, APOO, ARHGAP4, ATP11C, BTK, CCDC22, DDX3X, DHRSX, DMD, DOCK11, DYNLT3, EDA2R, GTPBP6, HCFC1, IDS, INTS6L, IRAK1, KDM6A, MAGEH1, MED12, MED14, MORF4L2, MSL3, MTMR1, NSDHL, PHF6, PHF8, PIN4, PIR, PLCXD1, POLA1, PRKX, PRPS2, PUDP, RPS4X, SAT1, SH3BGRL, SLC25A43, SLC25A5, SNX12, SUV39H1, TAF9B, TBC1D25, TFE3, TIMM17B, TIMP1, TLR7, TMSB4X, TRAPPC2, TXLNG, WWC3, XIAP, ZBED1, ZBTB33, ZNF75D

Column: supp_gr.275677.121_Supplemental_Table_S5.xlsx-HG00365-Gene
Caption: Supplemental Material
Genes (76): ABCB7, AKAP17A, ARAF, ARHGAP4, ATP6AP1, ATP7A, ATRX, BCOR, BTK, C1GALT1C1, CCDC22, CD99L2, CENPI, CHM, CYSLTR1, DNASE1L1, ELF4, EMD, FAM199X, FAM3A, FLNA, FUNDC1, G6PD, GDI1, GNL3L, GPR174, GTPBP6, HCFC1, HDAC6, HMGB3, ITM2A, LAMP2, MAP7D3, MBNL3, MBTPS2, MED12, MED14, MORF4L2, NONO, NXT2, P2RY8, PGK1, PHF6, PHF8, PIGA, PIN4, PLCXD1, POLA1, PRICKLE3, PRKX, RAP2C, RLIM, RPL10, RPS4X, SASH3, SAT1, SEPTIN6, SH3BGRL, SLC25A43, SMS, SNX12, STEEP1, STS, SUV39H1, TAF9B, TBC1D25, TBL1X, THOC2, TLR7, TRAPPC2, TRMT2B, UTP14A, VMA21, WWC3, XIAP, ZNF75D

Column: supp_gr.275677.121_Supplemental_Table_S5.xlsx-NA11840-Gene
Caption: Supplemental Material
Genes (80): ABCB7, ACOT9, AIFM1, AKAP17A, APOO, ARMCX2, ASMTL, ATP11C, ATP6AP2, ATP7A, BRCC3, BTK, C1GALT1C1, CCDC22, CD99L2, DDX3X, DHRSX, DMD, DOCK11, EIF1AX, EIF2S3, ELF4, EMD, ERCC6L, FAM3A, FMR1, G6PD, GEMIN8, GK, GSPT2, HAUS7, HMGB3, HUWE1, IDS, ITM2A, LAGE3, LAMP2, MAGED1, MAGED2, MAP7D2, MED12, MED14, MORF4L2, NONO, NXT2, PDK3, PGK1, PHF6, PIGA, PIR, PJA1, PLCXD1, PPP2R3B, PUDP, RAB39B, RLIM, RPS4X, RPS6KA3, SMS, STS, TAF1, TAF9B, TBL1X, TCEAL4, TFE3, TIMM17B, TLR7, TMSB4X, TRMT2B, TXLNG, UBA1, UBL4A, UTP14A, VBP1, VMA21, XIAP, ZBTB33, ZFX, ZMYM3, ZNF275

Column: supp_gr.275677.121_Supplemental_Table_S5.xlsx-NA12383-Gene
Caption: Supplemental Material
Genes (55): ABCB7, AIFM1, AKAP17A, ARHGAP4, ARMCX3, ASMTL, ATP6AP1, BRCC3, BTK, C1GALT1C1, CCDC22, CD99L2, CFP, CLIC2, DHRSX, EIF1AX, ELF4, FAM3A, FLNA, GDI1, HAUS7, HCFC1, IDS, IRAK1, KDM6A, MAGED2, MBNL3, MED12, MORF4L2, MTMR1, NAA10, NSDHL, NXT2, PHF8, PIGA, PRKX, PUDP, RAP2C, RBM3, RPL10, SH3BGRL, SLC25A43, SLC25A6, STK26, SUV39H1, TASL, TBC1D25, TCEAL4, TIMP1, TLR7, TMSB4X, TXLNG, UPF3B, VBP1, ZBTB33

Column: supp_gr.275677.121_Supplemental_Table_S5.xlsx-NA18505-Gene
Caption: Supplemental Material
Genes (81): ABCB7, AKAP17A, ALG13, APEX2, ARHGAP4, ASMTL, ATP11C, ATP6AP1, ATP6AP2, ATRX, BRCC3, CCDC22, CDK16, CENPI, CSTF2, DMD, DNASE1L1, EIF2S3, ELF4, ELK1, FAM199X, FLNA, FMR1, G6PD, GPKOW, GRIPAP1, HAUS7, HCFC1, HTATSF1, HUWE1, IDS, IGBP1, IRAK1, LAMP2, MAGED1, MAGED2, MAP7D3, MBNL3, MECP2, MED14, MID1IP1, MTMR1, NSDHL, OGT, OTUD5, P2RY8, PABIR2, PHF6, PHF8, PIM2, PLCXD1, PRKX, RAB9A, RBM10, RBM3, RPS6KA3, SASH3, SEPTIN6, SH3KBP1, SLC25A43, SLC9A7, SNX12, STK26, SUV39H1, SYAP1, TASL, TBC1D25, TCEAL4, TCEAL8, TIMP1, TLR7, TMSB4X, TRAPPC2, TSR2, TXLNG, UBA1, UPF3B, UPRT, WWC3, ZBED1, ZBTB33

Column: supp_gr.275677.121_Supplemental_Table_S5.xlsx-NA18517-Gene
Caption: Supplemental Material
Genes (71): ABCB7, ACOT9, AKAP17A, ARHGAP4, ARHGEF6, ASMTL, ATP6AP1, ATP6AP2, BTK, CCDC22, CD99L2, CETN2, CUL4B, CYBB, DKC1, EIF1AX, EIF2S3, ELF4, EOLA2, FAM3A, FLNA, FMR1, FTSJ1, G6PD, GDI1, GRIPAP1, HAUS7, HCFC1, HDAC6, HMGN5, IDH3G, IDS, IGBP1, INTS6L, IRAK1, KDM5C, LAGE3, LAMP2, MAP7D2, MBNL3, MSL3, MTMR1, PABIR2, PHF6, PHF8, PIN4, PIR, PLCXD1, PRKX, PRPS2, PUDP, RBM3, SASH3, SEPTIN6, SH3BGRL, SLC10A3, SLC25A6, SNX12, STK26, TMSB4X, TRAPPC2, TSC22D3, TXLNG, UBA1, UBL4A, UPRT, USP11, WWC3, ZBED1, ZFX, ZMYM3

Column: supp_gr.275677.121_Supplemental_Table_S5.xlsx-NA18858-Gene
Caption: Supplemental Material
Genes (93): ABCB7, ACSL4, AIFM1, AKAP17A, APEX2, APOO, ARHGAP4, ARHGEF6, ARMCX2, ASMTL, ATP11C, ATP7A, BTK, CDK16, CYBB, DDX3X, DHRSX, DKC1, DNASE1L1, DOCK11, DYNLT3, EIF2S3, ELK1, EOLA1, FAM199X, FLNA, FTSJ1, GDI1, GRIPAP1, GTPBP6, HAUS7, HCFC1, HDAC8, HMGB3, HTATSF1, IDS, IGBP1, IRAK1, ITM2A, KLHL15, MAGED2, MBTPS2, MED12, MED14, MSN, NSDHL, NXT2, P2RY8, PABIR2, PIM2, PIN4, PIR, PLCXD1, PLS3, POLA1, PRAF2, PRICKLE3, PRKX, PUDP, RBM3, RPL36A, RPS4X, SASH3, SAT1, SEPTIN6, SLC10A3, SLC25A43, SLC9A6, SMC1A, STK26, SUV39H1, SYAP1, TAF9B, TBC1D25, TBL1X, TCEAL3, TCEAL4, TFE3, TIMP1, TSC22D3, TXLNG, UBA1, UBQLN2, UPRT, USP11, VMA21, XIAP, ZBED1, ZC4H2, ZDHHC9, ZFX, ZMYM3, ZNF275

Column: supp_gr.275677.121_Supplemental_Table_S5.xlsx-NA18861-Gene
Caption: Supplemental Material
Genes (48): ABCB7, APEX2, ARHGAP4, BTK, CYBB, DNASE1L1, DOCK11, EIF2S3, ELF4, ELK1, FAM3A, FLNA, FTSJ1, G6PD, GDI1, IDH3G, IDS, ITM2A, KIF4A, LAGE3, LAMP2, MAGED1, MAGED2, MSL3, NONO, NSDHL, OFD1, OGT, PDHA1, PHF6, PLCXD1, PUDP, RAB9A, SASH3, SAT1, SEPTIN6, SH3BGRL, SH3KBP1, SLC9A7, STK26, TCEAL4, TIMP1, TSR2, UBA1, UBE2A, UBL4A, ZBED1, ZMYM3

Column: supp_gr.275677.121_Supplemental_Table_S5.xlsx-NA18867-Gene
Caption: Supplemental Material
Genes (75): ABCB7, AKAP17A, APEX2, APOO, ARHGEF6, ATP11C, ATP6AP1, ATP6AP2, CD99L2, CUL4B, CYBB, DKC1, DMD, DNASE1L1, EIF1AX, EIF2S3, ELK1, EOLA1, EOLA2, FAM3A, FLNA, FMR1, G6PD, GDI1, GRIPAP1, GSPT2, HCFC1, HDAC8, IDH3G, IDS, INTS6L, ITM2A, KIF4A, LAGE3, LAMP2, MAGED2, MBNL3, MED12, MED14, MSL3, NSDHL, OGT, P2RY8, PHF6, PIM2, PIN4, PLS3, PRPS2, PUDP, RBM3, RLIM, RPL10, RPS6KA3, SASH3, SH3KBP1, SLC25A6, SNX12, STK26, SYAP1, TBC1D25, TBL1X, TCEAL3, TCEAL4, TIMP1, TLR7, TMSB4X, TRAPPC2, TXLNG, UPRT, USP11, VMA21, XIAP, ZBTB33, ZNF275, ZNF41

Column: supp_gr.275677.121_Supplemental_Table_S5.xlsx-NA18870-Gene
Caption: Supplemental Material
Genes (107): ABCB7, AIFM1, AKAP17A, ALG13, APEX2, APOO, ARHGEF6, ASMTL, ATP11C, ATP6AP1, ATP7A, BEX4, BRCC3, BTK, CDK16, CETN2, CHM, DDX3X, DHRSX, DMD, DNASE1L1, EIF1AX, EIF2S3, ELF4, EMD, EOLA1, EOLA2, FAM3A, FLNA, FMR1, FTSJ1, FUNDC1, FUNDC2, G6PD, GDI1, GPKOW, GPR174, GRIPAP1, HCFC1, HTATSF1, IDS, ITM2A, KIF4A, LAGE3, MAGED1, MAGED2, MAP7D2, MBNL3, MECP2, MED14, MSL3, NAA10, NKAP, NXT2, OFD1, OGT, P2RY10, P2RY8, PABIR2, PDHA1, PHF6, PHF8, PHKA2, PIM2, PIR, PLCXD1, PRICKLE3, PRKX, PRPS1, PUDP, RBM3, RBMX, RLIM, RPL10, RPS4X, RPS6KA3, SEPTIN6, SLC25A43, SLC9A6, SNX12, SSR4, STK26, SYAP1, TAF9B, TBC1D25, TBL1X, TCEAL4, THOC2, TLR7, TMSB4X, TRAPPC2, TSC22D3, TSPYL2, TXLNG, UBA1, UBL4A, UBQLN2, UPRT, UTP14A, VMA21, WWC3, XIAP, ZBED1, ZBTB33, ZC4H2, ZFX, ZNF275

Column: supp_gr.275677.121_Supplemental_Table_S5.xlsx-NA18907-Gene
Caption: Supplemental Material
Genes (82): ABCB7, ACOT9, ACSL4, AIFM1, AKAP17A, APOO, ARMCX3, ARMCX5, ASMTL, ATP11C, ATP6AP1, ATP6AP2, BTK, CCDC22, CD99L2, CLIC2, CTPS2, CUL4B, CYBB, CYSLTR1, DKC1, EIF1AX, EIF2S3, ELF4, ELK1, EOLA1, EOLA2, FAM3A, FLNA, FMR1, G6PD, GPKOW, HCFC1, HTATSF1, IDH3G, IDS, INTS6L, IRAK1, KLHL15, LAGE3, LAMP2, MAGED2, MED14, MMGT1, MSL3, MTMR1, OGT, PHF6, PIN4, POLA1, PRAF2, PRKX, PRPS2, PUDP, RBMX, RENBP, RLIM, RPS6KA3, SASH3, SEPTIN6, SLC25A43, SLC25A6, SLC9A6, SLC9A7, STS, TAF9B, TBC1D25, TBL1X, TCEAL4, TLR7, TMSB4X, TRAPPC2, TRMT2B, TXLNG, UBA1, UBL4A, USP11, USP9X, XIAP, ZBED1, ZC4H2, ZNF275

Column: supp_gr.275677.121_Supplemental_Table_S5.xlsx-NA18909-Gene
Caption: Supplemental Material
Genes (99): ABCB7, AKAP17A, APEX2, APOO, ARHGAP4, ARMCX3, ASMTL, ATG4A, ATP11C, ATP6AP1, ATP6AP2, BRCC3, BTK, CD99L2, CDK16, CENPI, CSTF2, CTPS2, CUL4B, CYBB, DKC1, DMD, DNASE1L1, EBP, EDA2R, EIF2S3, ELF4, ELK1, EMD, EOLA2, FLNA, FMR1, FTSJ1, G6PD, GDI1, GRIPAP1, HAUS7, HDAC8, HUWE1, IDS, IRAK1, KDM6A, KIF4A, LAGE3, LAMP2, MAGED2, MECP2, MED12, MED14, MID1IP1, MSL3, NAA10, NSDHL, OGT, P2RY8, PDHA1, PDK3, PHKA2, PIN4, PIR, PJA1, PLCXD1, PORCN, PRAF2, PRDX4, PRKX, PRPS2, RBBP7, RBM3, RPL10, RPS6KA3, SASH3, SEPTIN6, SLC25A43, SLC25A6, SMS, SNX12, STEEP1, STK26, SUV39H1, SYAP1, TASL, TBL1X, TCEAL1, TCEAL4, TFE3, TIMP1, TSC22D3, TSR2, TXLNG, UBA1, UPRT, VMA21, WWC3, ZBED1, ZBTB33, ZC4H2, ZDHHC9, ZFX

Column: supp_gr.275677.121_Supplemental_Table_S5.xlsx-NA18912-Gene
Caption: Supplemental Material
Genes (116): ABCB7, ACSL4, AKAP17A, ALG13, AMER1, AMOT, APOO, ARHGAP4, ASMTL, ATP11C, ATP6AP1, ATP7A, BRCC3, BTK, CCDC22, CDK16, CENPI, CHM, CLIC2, DDX3X, DHRSX, DKC1, DMD, DNASE1L1, DOCK11, DYNLT3, EDA2R, EIF1AX, EIF2S3, EOLA2, ERCC6L, FAM199X, FAM3A, FLNA, FMR1, FTSJ1, G6PD, GDI1, GRIPAP1, GSPT2, GTPBP6, HAUS7, HCFC1, HMGB3, IDS, INTS6L, IRAK1, KDM6A, KIF4A, KLHL15, LAGE3, MAGED1, MAGED2, MAP7D3, MBNL3, MBTPS2, MED14, NAP1L2, NONO, OGT, OTUD5, P2RY8, PDHA1, PHF8, PHKA2, PIM2, PIR, PLCXD1, PPP1R3F, PRAF2, PRICKLE3, PRKX, PRPS1, PRPS2, PUDP, RAB9A, RADX, RBBP7, RBM3, RLIM, RPL10, RPS4X, RPS6KA3, SASH3, SEPTIN6, SH3BGRL, SLC25A43, SLC35A2, SNX12, STEEP1, STK26, STS, SUV39H1, SYAP1, TAB3, TAF1, TBC1D25, TBL1X, TCEAL3, TCEAL4, TLR7, TMSB4X, TRAPPC2, TSC22D3, TXLNG, UBL4A, UPRT, USP9X, VMA21, WWC3, XIAP, ZBED1, ZBTB33, ZDHHC9, ZFX, ZNF275

Column: supp_gr.275677.121_Supplemental_Table_S5.xlsx-NA18916-Gene
Caption: Supplemental Material
Genes (111): ABCB7, ACSL4, AKAP17A, ALG13, ARMCX2, ASMTL, ATP11C, ATP6AP1, ATP6AP2, ATP7A, ATRX, CD99L2, CENPI, CTPS2, CUL4B, CYBB, CYSLTR1, DHRSX, DMD, DNASE1L1, EDA2R, EIF1AX, EIF2S3, ELF4, ELK1, EOLA1, ERCC6L, FAM3A, FLNA, G6PD, GDI1, GPR174, HAUS7, HCFC1, HDAC6, HDAC8, HMGB3, HMGN5, HTATSF1, HUWE1, IDH3G, IDS, IGBP1, IL1RAPL1, IRAK1, ITM2A, KIF4A, KLHL15, LAGE3, LAMP2, MAGED1, MBNL3, MED12, MED14, MID1IP1, MOSPD2, MSL3, MTCP1, NXT2, P2RY8, PDHA1, PDK3, PGK1, PHF6, PHF8, PHKA2, PIM2, PIN4, PIR, PLCXD1, PLS3, PQBP1, PRKX, PUDP, RAB39B, RENBP, RPL10, RPS4X, RPS6KA3, SASH3, SAT1, SH3BGRL, SLC25A43, SLC9A6, SMC1A, SNX12, STEEP1, STK26, STS, SYAP1, TAF1, TAF9B, TBL1X, TLR7, TRAPPC2, TRMT2B, TSC22D3, TSR2, TXLNG, UBL4A, UPRT, USP11, VMA21, WDR44, WWC3, XIAP, ZBED1, ZBTB33, ZC4H2, ZFX, ZNF275

Column: supp_gr.275677.121_Supplemental_Table_S5.xlsx-NA18933-Gene
Caption: Supplemental Material
Genes (60): ABCB7, AIFM1, AKAP17A, ARHGAP4, ASMTL, ATP11C, ATP6AP1, ATP6AP2, CCDC22, CTPS2, CXorf38, CYBB, DDX3X, DOCK11, EIF1AX, EIF2S3, ELF4, EOLA1, EOLA2, FLNA, GDI1, GPKOW, HAUS7, HCFC1, HDAC8, IDS, IGBP1, MED14, MORF4L2, MSL3, MTMR1, PGRMC1, PHF6, PLCXD1, PRKX, PRPS2, PUDP, RBM3, RPL10, RPS6KA3, SASH3, SEPTIN6, SH3KBP1, SLC25A6, TCEAL3, TCEAL4, TLR7, TMSB4X, TRAPPC2, TSR2, TXLNG, UBE2A, UPRT, USP9X, VMA21, WWC3, ZBED1, ZBTB33, ZFX, ZMYM3

Column: supp_gr.275677.121_Supplemental_Table_S5.xlsx-NA19093-Gene
Caption: Supplemental Material
Genes (101): ABCB7, AIFM1, AKAP17A, ARAF, ARHGEF6, ARMCX3, ATP7A, BTK, C1GALT1C1, CCDC22, CD99L2, CDK16, CENPI, CTPS2, CUL4B, CYBB, DHRSX, DKC1, DNASE1L1, EIF1AX, ELK1, EOLA1, FAM3A, FLNA, FMR1, FTSJ1, G6PD, GRIPAP1, GTPBP6, HAUS7, HCFC1, HDAC8, HTATSF1, HUWE1, IDS, IGBP1, IL3RA, ITM2A, KDM5C, KDM6A, LAGE3, LAMP2, MAGED2, MAP7D2, MAP7D3, MBNL3, MBTPS2, MED14, MSL3, MSN, MTMR1, NKRF, OTUD5, P2RY8, PHF6, PHF8, PIN4, PIR, PJA1, PLCXD1, PRAF2, PRKX, PRPS2, PUDP, RBM3, RENBP, RLIM, RPL10, RPL39, RPS4X, RPS6KA3, SASH3, SEPTIN6, SH3BGRL, SH3KBP1, SLC25A43, SLC25A6, SLC9A6, SMS, STK26, STS, SYAP1, TAF9B, TBL1X, TCEAL3, TLR7, TMEM164, TMSB4X, TRAPPC2, TRMT2B, TSPYL2, TSR2, TXLNG, UBA1, UBL4A, UPRT, VMA21, XIAP, ZC4H2, ZDHHC9, ZNF275

Column: supp_gr.275677.121_Supplemental_Table_S5.xlsx-NA19102-Gene
Caption: Supplemental Material
Genes (75): ABCB7, APOO, ARHGAP4, ARMCX3, ARMCX5, ASMTL, ATP11C, ATRX, BTK, C1GALT1C1, CCDC22, CTPS2, CYBB, DDX3X, EIF1AX, EIF2S3, ELF4, ELK1, EMD, EOLA1, FLNA, FMR1, GDI1, GRIPAP1, HUWE1, IDS, INTS6L, IRAK1, ITM2A, LAMP2, MBNL3, MED14, MSL3, NSDHL, OTUD5, P2RY10, P2RY8, PDHA1, PHF6, PIM2, PIN4, PIR, PLCXD1, POLA1, PRDX4, PRKX, PRPS2, PUDP, RADX, RBBP7, RBM3, RPL39, RPS6KA3, SASH3, SEPTIN6, SLC25A43, SLC25A6, SLC9A7, STK26, TASL, TBL1X, TCEAL1, TCEAL4, TIMP1, TLR7, TMSB4X, TRAPPC2, TSR2, TXLNG, UBA1, UPRT, USP9X, VBP1, VMA21, WWC3

Column: supp_gr.275677.121_Supplemental_Table_S5.xlsx-NA19108-Gene
Caption: Supplemental Material
Genes (105): ABCB7, AIFM1, AMMECR1, APOO, ARHGAP4, ARHGEF6, ARMCX3, ASMTL, ATP11C, ATRX, BEX4, BTK, C1GALT1C1, CD99L2, CENPI, CHM, CXorf38, CYSLTR1, DHRSX, DMD, DOCK11, DYNLT3, EIF2S3, ELK1, ENOX2, EOLA1, FAM199X, FMR1, FOXO4, FUNDC2, GNL3L, GPKOW, GRIPAP1, GTPBP6, HCFC1, HDAC8, HNRNPH2, HTATSF1, HUWE1, IDS, INTS6L, ITM2A, KIF4A, KLHL15, LAMP2, MBNL3, MBTPS2, MECP2, MSL3, MTMR1, NAA10, NXT2, OTUD5, P2RY8, PABIR2, PDHA1, PDK3, PGK1, PHF8, PHKA2, PIN4, PIR, PLCXD1, PRKX, PUDP, RAB39B, RADX, RBBP7, RBM3, RBM41, RLIM, RPL39, RPS4X, SASH3, SAT1, SEPTIN6, SLC25A43, SLC38A5, SNX12, SPIN4, STEEP1, STK26, SUV39H1, TAF9B, TASL, TBC1D25, TBL1X, TCEAL3, TCEAL4, TLR7, TRAPPC2, TRMT2B, TSPYL2, TXLNG, UBE2A, UPF3B, UPRT, USP9X, VBP1, WWC3, ZBTB33, ZC4H2, ZFX, ZMYM3, ZNF41

Column: supp_gr.275677.121_Supplemental_Table_S5.xlsx-NA19114-Gene
Caption: Supplemental Material
Genes (105): ABCB7, AIFM1, AKAP17A, AMOT, ARHGEF6, ASMTL, ATP11C, ATRX, BTK, CD99L2, CETN2, CHM, CLIC2, COX7B, CYBB, CYSLTR1, DKC1, DMD, DNASE1L1, DOCK11, DYNLT3, EIF1AX, EIF2S3, ELF4, ELK1, EOLA1, EOLA2, ERCC6L, FAM3A, FLNA, G6PD, GDI1, GPR174, GRIPAP1, HAUS7, HCFC1, HDAC8, HTATSF1, IDS, IL3RA, IRAK1, KDM5C, KIF4A, LAGE3, LAMP2, MAGED2, MAP7D3, MBNL3, MECP2, MED12, MED14, MID1IP1, MMGT1, MORF4L2, MSL3, MTMR1, NAP1L2, NSDHL, OTUD5, P2RY8, PABIR2, PDHA1, PDK3, PHF6, PJA1, PLCXD1, POLA1, PRDX4, PRKX, PUDP, RAB39B, RBMX, RENBP, RLIM, RP2, RPL10, RPS6KA3, SASH3, SEPTIN6, SH3BGRL, SH3KBP1, SLC10A3, SLC25A43, SLC9A6, STS, SYAP1, TAB3, TAF9B, TASL, TBL1X, TCEAL3, TCEAL4, THOC2, TMSB4X, TRAPPC2, TRMT2B, TSC22D3, TXLNG, UPRT, VMA21, WWC3, XIAP, ZBTB33, ZFX, ZMYM3

Column: supp_gr.275677.121_Supplemental_Table_S5.xlsx-NA19116-Gene
Caption: Supplemental Material
Genes (103): ABCB7, AIFM1, AKAP17A, AMOT, APOO, ARAF, ARHGAP4, ARMCX2, ASMTL, ATP11C, ATP6AP1, ATP7A, ATRX, BCOR, BRCC3, BTK, C1GALT1C1, CCDC22, CCNQ, CD99L2, CENPI, CHM, CYBB, CYSLTR1, DHRSX, DMD, DNASE1L1, EIF2S3, ELF4, ELK1, EOLA1, ERCC6L, FAM3A, FLNA, FOXO4, FTSJ1, G6PD, GDI1, GPR174, GSPT2, GTPBP6, HAUS7, HCCS, HCFC1, HDAC8, HTATSF1, HUWE1, IDS, IGBP1, IRAK1, ITM2A, LAGE3, MAP7D3, MBNL3, MBTPS2, MED14, MSL3, MTMR1, NKRF, NSDHL, PDK3, PGRMC1, PHF6, PHF8, PHKA2, PIM2, PJA1, PLCXD1, PORCN, PRAF2, PRKX, RBM3, RBMX, RPL10, RPL36A, RPS6KA3, SEPTIN6, SLC25A43, SLC9A6, SUV39H1, SYAP1, TAF9B, TBC1D25, TBL1X, TCEAL8, THOC2, TLR7, TMEM164, TRAPPC2, TSPYL2, TXLNG, UPRT, USP11, UTP14A, VBP1, VMA21, WWC3, XIAP, ZBED1, ZBTB33, ZFX, ZNF275, ZNF41

Column: supp_gr.275677.121_Supplemental_Table_S5.xlsx-NA19118-Gene
Caption: Supplemental Material
Genes (129): ABCB7, AIFM1, AKAP17A, AMMECR1, AMOT, APOOL, ARHGAP4, ARHGAP6, ARHGEF6, ARHGEF9, ARMCX3, ASMTL, ATG4A, ATP11C, ATP6AP1, ATP6AP2, ATP7A, ATRX, BEX4, BRCC3, C1GALT1C1, CCDC22, CD99L2, CDK16, CENPI, CHM, CLIC2, CTPS2, CUL4B, CYSLTR1, DHRSX, DMD, EDA2R, EIF2S3, ELF4, EOLA2, FAM199X, FAM3A, FMR1, FTSJ1, G6PD, GLA, GRIPAP1, GTPBP6, HAUS7, HCFC1, HDAC8, HMGN5, HTATSF1, IDS, INTS6L, IRAK1, ITM2A, KDM6A, KIF4A, LAMP2, MAGED2, MAP7D3, MBNL3, MBTPS2, MED12, MED14, MSL3, MSN, MTMR1, NONO, NSDHL, OGT, OTUD5, P2RY10, P2RY8, PDHA1, PDK3, PGRMC1, PIM2, PIR, PJA1, POLA1, PPP1R3F, PRKX, PRPS2, PUDP, RAB39B, RADX, RBM3, RBMX, RLIM, RPL10, RPL39, RPS4X, RPS6KA3, SASH3, SEPTIN6, SH3BGRL, SH3KBP1, SLC10A3, SLC25A43, SLC25A6, SLC9A6, SNX12, STS, SUV39H1, SYAP1, TAB3, TAF1, TAF9B, TASL, TBC1D25, TBL1X, TLR7, TMEM164, TMSB4X, TRAPPC2, TRMT2B, TSC22D3, TSR2, TXLNG, UBA1, UPRT, VMA21, WDR13, WDR44, WWC3, ZBED1, ZBTB33, ZDHHC9, ZFX, ZMYM3, ZNF275

Column: supp_gr.275677.121_Supplemental_Table_S5.xlsx-NA19131-Gene
Caption: Supplemental Material
Genes (121): ABCB7, AKAP17A, ALG13, AMER1, ARHGAP4, ARMCX2, ATP11C, ATP6AP2, ATP7A, ATRX, BTK, CD99L2, CDK16, CENPI, CHM, CHST7, CYBB, DKC1, DMD, DNASE1L1, DYNLT3, EDA2R, EIF2S3, ELF4, EOLA1, EOLA2, ERCC6L, FAM3A, FLNA, FTSJ1, G6PD, GDI1, GLA, GPC4, GPKOW, GPR174, GRIPAP1, GSPT2, GTPBP6, HCFC1, HDAC8, HMGN5, HTATSF1, HUWE1, IDS, IGBP1, INTS6L, IRAK1, ITM2A, KDM5C, KIF4A, KLHL15, KRABD4, LAMP2, MAGED2, MAP7D3, MBNL3, MBTPS2, MECP2, MED14, MSL3, MSN, NONO, OTUD5, P2RY10, P2RY8, PABIR2, PGRMC1, PIM2, PIN4, PIR, PJA1, PLCXD1, PRKX, PRPS2, RAB39B, RBM3, RBMX, RP2, RPL10, RPS4X, RPS6KA3, SASH3, SEPTIN6, SH3BGRL, SH3KBP1, SLC10A3, SLC25A43, SLC9A6, SLC9A7, SMC1A, SNX12, STK26, SUV39H1, TAF1, TASL, TBC1D25, TBL1X, THOC2, TIMM17B, TIMP1, TLR7, TMSB4X, TRAPPC2, TRMT2B, TSPYL2, TSR2, TXLNG, UBA1, UPF3B, USP9X, VMA21, WDR13, XIAP, ZBTB33, ZC4H2, ZDHHC9, ZFX, ZMYM3, ZNF275, ZNF41

Column: supp_gr.275677.121_Supplemental_Table_S5.xlsx-NA19137-Gene
Caption: Supplemental Material
Genes (80): ABCB7, ACSL4, AKAP17A, ASMTL, ATP11C, ATP6AP2, BRCC3, BTK, C1GALT1C1, CCDC22, CD99L2, CDK16, CYBB, EIF1AX, EIF2S3, ELF4, EMD, EOLA1, FLNA, FTSJ1, GPKOW, GPR174, HAUS7, HCFC1, HDAC6, IDS, ITM2A, LAGE3, LAMP2, MAP7D3, MBNL3, MED14, MID1IP1, MSL3, MSN, MTMR1, NONO, NSDHL, PDHA1, PDK3, PHF6, PHF8, PIM2, PIN4, PIR, PLCXD1, PRAF2, PRDX4, PRKX, PRPS2, PUDP, RAP2C, RPS6KA3, SAT1, SH3KBP1, SLC10A3, SLC25A43, SLC9A6, SLC9A7, SNX12, STK26, SUV39H1, TCEAL3, TCEAL4, TIMP1, TLR7, TMSB4X, TRAPPC2, TSR2, TXLNG, UBA1, UBE2A, UBL4A, UPRT, USP9X, XIAP, ZBED1, ZBTB33, ZFX, ZNF275

Column: supp_gr.275677.121_Supplemental_Table_S5.xlsx-NA19143-Gene
Caption: Supplemental Material
Genes (100): ABCB7, ACSL4, AIFM1, AKAP17A, ALG13, AMMECR1, APOO, ARHGAP4, ARMCX3, ATG4A, ATP11C, BEX4, CD99L2, CDK16, CENPI, CSTF2, CTPS2, CYBB, DHRSX, DMD, DOCK11, EDA2R, EIF1AX, ELF4, EOLA1, FAM3A, FLNA, FMR1, FTSJ1, G6PD, GPKOW, GRIPAP1, HCFC1, HTATSF1, HUWE1, IDH3G, IDS, INTS6L, ITM2A, KIF4A, KLHL15, LAGE3, LAMP2, MAGED2, MAP7D2, MED12, MORF4L2, MTCP1, MTMR1, NONO, NSDHL, P2RY8, PABIR2, PDHA1, PIM2, PIN4, PIR, PLCXD1, PRAF2, PRKX, PRPS2, PUDP, RBM10, RBM3, RBMX, RLIM, RPL10, RPL39, RPS4X, RPS6KA3, SASH3, SEPTIN6, SH3KBP1, SLC25A6, SMC1A, STEEP1, STS, SYAP1, TAF9B, TASL, TBL1X, TCEAL3, TCEAL8, TFE3, TIMP1, TLR7, TMEM164, TMSB4X, TRAPPC2, TSC22D3, TXLNG, UBA1, UPRT, USP9X, VMA21, WWC3, XIAP, ZBED1, ZDHHC9, ZMYM3

Column: supp_gr.275677.121_Supplemental_Table_S5.xlsx-NA19147-Gene
Caption: Supplemental Material
Genes (121): ABCB7, AIFM1, AKAP17A, ALG13, APEX2, ARHGEF6, ARMCX3, ATP11C, ATP6AP2, ATP7A, ATRX, BRWD3, BTK, C1GALT1C1, CASK, CDK16, CENPI, CHM, CTPS2, CYBB, CYSLTR1, DMD, DYNLT3, EIF2S3, ELF4, ELK1, EOLA2, ERCC6L, FAM199X, FMR1, GLA, GPKOW, GSPT2, HAUS7, HCCS, HDAC8, HMGB3, HMGN5, HTATSF1, HUWE1, IDS, IGBP1, INTS6L, ITM2A, KDM6A, KIF4A, KLHL15, LAMP2, MAGED1, MAGED2, MAP7D3, MBTPS2, MED12, MED14, MID1IP1, MMGT1, MOSPD2, MSL3, MSN, NONO, NSDHL, OCRL, P2RY8, PABIR2, PHF6, PIGA, PIM2, PIN4, PIR, PJA1, POLA1, PPP2R3B, PRAF2, PRKX, PRPS2, PUDP, RADX, RBM3, RBMX, RLIM, RPGR, RPL39, RPS6KA3, SASH3, SEPTIN6, SLC25A43, SLC25A6, SLC9A6, SMC1A, STEEP1, STK26, STS, SUV39H1, SYAP1, TAB3, TAF1, TAF9B, TBC1D25, TBL1X, TCEAL1, TCEAL4, TFE3, TLR7, TMEM164, TMSB4X, TRAPPC2, TRMT2B, TXLNG, UBA1, UPF3B, UPRT, USP9X, WWC3, XIAP, ZBED1, ZBTB33, ZDHHC9, ZFX, ZMYM3, ZNF275, ZNF41

Column: supp_gr.275677.121_Supplemental_Table_S5.xlsx-NA19149-Gene
Caption: Supplemental Material
Genes (82): ABCB7, ACSL4, AKAP17A, APOO, ARMCX2, ASMTL, ATP11C, ATP6AP1, CD99L2, CDK16, CTPS2, CYBB, DKC1, DMD, DNASE1L1, DOCK11, EIF1AX, EIF2S3, ELF4, ELK1, FAM3A, FLNA, FMR1, G6PD, GDI1, GRIPAP1, HAUS7, HCFC1, HMGN5, HTATSF1, HUWE1, IDH3G, IDS, ITM2A, KIF4A, LAGE3, MAGED2, MBNL3, MED12, MED14, MSL3, MTMR1, NSDHL, P2RY10, P2RY8, PABIR2, PDK3, PHF6, PIM2, PIR, PLCXD1, PRKX, RBM3, RBMX, RENBP, RPL10, RPS6KA3, SH3BGRL, SLC9A7, SNX12, STK26, SYAP1, TAF1, TAF9B, TBC1D25, TBL1X, TCEAL4, TCEAL8, TIMP1, TLR7, TSC22D3, TSPYL2, TSR2, TXLNG, UBA1, UPRT, USP11, XIAP, ZBED1, ZBTB33, ZFX, ZMYM3

Column: supp_gr.275677.121_Supplemental_Table_S5.xlsx-NA19152-Gene
Caption: Supplemental Material
Genes (90): ABCB7, ACSL4, AIFM1, AKAP17A, APEX2, APOO, ARAF, ARHGAP4, ATP6AP1, ATP6AP2, ATP7A, BCOR, BRCC3, C1GALT1C1, CCDC22, CD99L2, CETN2, CYBB, DHRSX, DKC1, DMD, DNASE1L1, EIF2S3, EMD, EOLA1, EOLA2, FAM3A, FLNA, FMR1, FTSJ1, FUNDC1, G6PD, GDI1, GNL3L, GRIPAP1, HAUS7, HCFC1, HDAC8, HMGN5, HTATSF1, IDS, IRAK1, ITM2A, LAMP2, MAGED2, MAGEH1, MECP2, MTMR1, NXT2, P2RY8, PDK3, PGK1, PHF8, PIN4, PLCXD1, POLA1, PPP2R3B, PRDX4, PRKX, PRPS2, PUDP, RLIM, RPL10, RPS6KA3, SASH3, SLC9A7, SMS, STK26, STS, SUV39H1, SYAP1, TAB3, TAF1, TAF9B, TBL1X, TCEAL4, TLR7, TMEM164, TRAPPC2, TRMT2B, TXLNG, UBA1, UPRT, VBP1, VMA21, WAS, ZBED1, ZBTB33, ZNF275, ZNF75D

Column: supp_gr.275677.121_Supplemental_Table_S5.xlsx-NA19172-Gene
Caption: Supplemental Material
Genes (98): ABCB7, ACSL4, AIFM1, AKAP17A, AMMECR1, APEX2, ARMCX3, ASMTL, ATP11C, ATP6AP1, ATP6AP2, ATRX, BCOR, CCDC22, CD99L2, CDK16, CENPI, CYBB, CYSLTR1, DDX3X, DKC1, EIF2S3, ELK1, EOLA2, FAM199X, FAM3A, FLNA, FMR1, FTSJ1, FUNDC2, G6PD, GDI1, GPR174, GTPBP6, HAUS7, HCFC1, HMGB3, HUWE1, IDS, INTS6L, IRAK1, ITM2A, KDM6A, LAGE3, LAMP2, MAGED2, MBNL3, MBTPS2, MED12, MED14, MMGT1, MSL3, MTMR1, PDHA1, PHKA2, PIR, PLCXD1, PLS3, PRKX, PRPS2, PUDP, RBMX, RLIM, RPL10, RPS4X, RPS6KA3, SH3BGRL, SLC25A43, SLC9A6, SMC1A, SMS, SPIN4, STK26, STS, SUV39H1, SYAP1, TAB3, TAF9B, TASL, TBL1X, TCEAL3, TCEAL4, TLR7, TMEM164, TMSB4X, TRAPPC2, TRMT2B, TSPYL2, TSR2, TXLNG, UBA1, UPRT, VBP1, WWC3, ZBED1, ZBTB33, ZFX, ZNF275

Column: supp_gr.275677.121_Supplemental_Table_S5.xlsx-NA19185-Gene
Caption: Supplemental Material
Genes (85): ABCB7, AIFM1, ARAF, ARHGAP4, ARMCX2, ARMCX3, ASMTL, ATP11C, ATP6AP1, ATP6AP2, CCDC22, CD99L2, CSTF2, CXorf38, CYSLTR1, DMD, DNASE1L1, DYNLT3, EBP, EDA2R, EIF2S3, ELF4, EOLA1, FLNA, FMR1, FTSJ1, G6PD, GK, GRIPAP1, GTPBP6, HCFC1, HDAC8, IDS, IGBP1, IKBKG, IL3RA, INTS6L, IRAK1, ITM2A, KDM5C, LAGE3, LAMP2, MAP7D3, MED14, MSL3, MSN, MTMR1, OTUD5, P2RY8, PABIR2, PDHA1, PGRMC1, PHF8, PIGA, PIM2, PIN4, PIR, PLCXD1, PRKX, PRPS2, RADX, RPL10, RPS4X, SASH3, SEPTIN6, SH3KBP1, SLC25A43, SLC25A6, SOWAHD, SUV39H1, SYAP1, TAF9B, TBL1X, TCEAL4, TLR7, TMSB4X, TSC22D3, TSR2, TXLNG, UPRT, USP11, VMA21, ZBTB33, ZFX, ZNF275

Column: supp_gr.275677.121_Supplemental_Table_S5.xlsx-NA19197-Gene
Caption: Supplemental Material
Genes (82): ABCB7, ACSL4, AIFM1, AKAP17A, ALG13, APEX2, ARHGAP6, ARHGEF6, ARMCX2, ATG4A, ATP11C, ATP6AP1, ATP6AP2, ATRX, BTK, CDK16, CENPI, CHM, CTPS2, CXorf38, CYBB, DMD, DYNLT3, EIF2S3, ELF4, EOLA1, EOLA2, FAM199X, FAM3A, FLNA, G6PD, GDI1, HCFC1, HDAC8, HNRNPH2, HTATSF1, IDS, INTS6L, IRAK1, ITM2A, KDM5C, KLHL15, MED12, MMGT1, MSL3, NSDHL, OFD1, P2RY8, PDK3, PGK1, PGRMC1, PLCXD1, PRPS2, PUDP, RAB9A, RENBP, RLIM, RPL10, RPS4X, SASH3, SEPTIN6, SLC25A43, SLC9A6, SLC9A7, SMC1A, STS, SYAP1, TAF1, TAF9B, TASL, TIMP1, TLR7, TMSB4X, TRAPPC2, TXLNG, UBA1, UBL4A, XIAP, ZBED1, ZBTB33, ZMYM3, ZNF275

Column: supp_gr.275677.121_Supplemental_Table_S5.xlsx-NA19204-Gene
Caption: Supplemental Material
Genes (65): ABCB7, ACOT9, AIFM1, AKAP17A, APEX2, ARMCX3, ATP6AP1, CCDC22, CD99L2, CETN2, CSTF2, CYBB, DDX3X, DKC1, EIF2S3, ELF4, FAM3A, FLNA, FTSJ1, G6PD, GRIPAP1, HCFC1, IDH3G, IDS, IRAK1, ITM2A, KIF4A, LAMP2, MAGED2, MBNL3, MED12, MID1IP1, MTMR1, NSDHL, P2RY10, PIM2, PIR, PLCXD1, POLA1, PRKX, PRPS2, PUDP, RBM3, RPL39, RPS4X, RPS6KA3, SASH3, SEPTIN6, SH3BGRL, SLC25A6, STK26, SUV39H1, TCEAL4, TIMP1, TLR7, TMEM164, TMSB4X, TSR2, UBE2A, UPRT, USP9X, XIAP, ZBED1, ZFX, ZMYM3

Column: supp_gr.275677.121_Supplemental_Table_S5.xlsx-NA19206-Gene
Caption: Supplemental Material
Genes (96): ABCB7, ALG13, APEX2, ASMTL, ATP6AP2, ATRX, BRCC3, BTK, CCDC22, CD99L2, CENPI, CFP, CHM, CYBB, DHRSX, DKC1, DNASE1L1, DYNLT3, EIF2S3, ELF4, ELK1, EOLA1, ERCC6L, FLNA, FTSJ1, GDI1, GRIPAP1, GTPBP6, HCFC1, HDAC8, HNRNPH2, IDH3G, IDS, INTS6L, IRAK1, ITM2A, KDM5C, KIF4A, LAGE3, LAMP2, MAGED1, MAGED2, MBTPS2, MECP2, MED14, MSL3, MTMR1, PABIR2, PHF6, PIN4, PIR, PLCXD1, PLXNA3, POLA1, PRAF2, PRICKLE3, PRKX, PRPS2, PUDP, RAB39B, RAP2C, RLIM, RPL10, RPS4X, RPS6KA3, SASH3, SH3KBP1, SLC10A3, SLC9A6, SMC1A, SNX12, STAG2, STEEP1, STS, SUV39H1, TBL1X, TCEAL3, TCEAL4, THOC2, TIMP1, TSC22D3, TSPYL2, TXLNG, UBE2A, UPF3B, UPRT, USP11, VBP1, VMA21, XIAP, ZBED1, ZBTB33, ZC4H2, ZDHHC9, ZFX, ZNF275
